Paper: PMC8150581
Source: Rummagene, which extracts columns of genes from supplementary tables. Genes are given as human symbols even where the study used another organism, and not in the table's order.

Column: fcell-09-624755.nxml--Gene
Caption: quantitative RT-PCR were synthesized by Sangon Biotech (Shanghai, China); the sequences are listed in **Table 1**  The primers for RT-PCRNSEβ-Tubulin IIIMAP2NT-3NT-4BDNFGAPDH
Genes (6): NTF4, NTF3, ENO2, MAP2, GAPDH, BDNF
